Source: Rummagene, which extracts columns of genes from supplementary tables. Genes are given as human symbols even where the study used another organism, and not in the table's order.

Genes (5): CXCL10, HPRT1, IFNG, IL10, NFATC4
Column: jvetres-65-039.nxml--Primer
Caption: by 40 cycles of 95°C for 15 s and the annealing temperatures shown in **Table 2**  Cattle primer sequences for gene expressionCXCL10IL-10IFNGHPRTTLR-2NFATC4

Paper: PMC8009585
